Gene lists read by software from the paper's tables and supplementary files (Rummagene). Names were converted to human gene symbols, whatever the organism studied; row order is not kept.

Genes (12): C6 C2 C9 PLAC8 SUPT20H BBS9 C7 C3 C5 C12orf57 C4A F2
Column: ao5c00398_si_001.pdf-0-Atom; ao5c00398_si_001.pdf-1-Atom

Paper: PMC12444558
